Paper: PMC9442502
Source: Rummagene, which extracts columns of genes from supplementary tables. Genes are given as human symbols even where the study used another organism, and not in the table's order.

Column: 8447083.f1.docx-0-Gene_Name
Caption: Supplementary Table 1: statistics of Figure 7(c). Levels of almost all genes in normal samples were significantly higher than any of the clusters of tumor cases, while levels of almost all genes in cluster 2 were significantly lower than any other group (Figure 7(c), Supplementary Table 1)  Click here for additional data file
Genes (20): GIMAP7, NCF4, LAPTM5, FGL2, SPI1, TYROBP, CD14, C3AR1, CYBB, FCER1G, GIMAP4, RNASE6, SELPLG, MNDA, TNFRSF1B, CSF1R, THEMIS2, AIF1, CTSS, CD74
